Paper: PMC13704647
Gene lists read by software from the paper's tables and supplementary files (Rummagene). Names were converted to human gene symbols, whatever the organism studied; row order is not kept.

Column: v1.xml-Table_1-Gene
Genes (21): SCN2A INPP1 SHANK3 ATP2B2 CACNA2D3 KCNQ3 PLCB1 GABBR2 ITPR3 DNM1 HOMER1 SHANK2 CACNA1A SCN1A GABRB3 ITPR1 SYNJ1 GRIA2 CACNA1E ANK2 GRIN2B

Column: v1.xml-Table_2-Gene
Genes (9): CAMTA2 YWHAG PPP3CA MEF2C CAMTA1 KCNMA1 CREB1 CAMK2A HDAC4

Column: v1.xml-Table_3-Gene
Genes (13): CHD8 ASH1L EHMT1 KMT5B EP300 SETD5 CHD2 ARID1B KDM6B CREBBP POGZ ADNP DNMT3A

Column: v1.xml-Table_4-Gene
Genes (43): KCNMA1 CHD8 INPP1 CACNA2D3 HDAC4 ITPR1 PPP3CA POGZ ATP2B2 CHD2 CAMTA2 SCN2A EHMT1 SHANK3 ITPR3 CACNA1E HOMER1 GRIA2 SHANK2 CAMK2A GRIN2B ANK2 KCNQ3 MEF2C CACNA1A GABRB3 SCN1A PLCB1 SETD5 DNMT3A ARID1B ASH1L SYNJ1 KDM6B DNM1 EP300 ADNP GABBR2 CREB1 CREBBP YWHAG KMT5B CAMTA1
